Paper: PMC4317502
Gene lists read by software from the paper's tables and supplementary files (Rummagene). Names were converted to human gene symbols, whatever the organism studied; row order is not kept.

Column: ncomms7184-s1.pdf-1-NME4
Caption: Supplementary Figures and TablesSupplementary Figures 1-17 and Supplementary Tables 1-3
Genes (66): AHNAK ATP13A3 ATP5F1C ATP5MG ATP5PD ATXN2L CAAP1 CALD1 CCDC167 CCDC47 CD59 CDKN2A CETN1 CTNNA1 CTNNAL1 DCX DDAH2 DERL1 DHRS3 DNAJC19 DOP1B DPP3 ELOVL1 ENAH ERCC5 ERG28 HCCS LAD1 LETM1 MAOA MPDU1 MRPL28 MRPL30 MRPL32 MRPL33 MRPL34 MRPL47 MRPL48 MRPL51 MT-ATP8 MYO6 NADK2 NCOR1 NPLOC4 NT5E PLSCR1 POLR2L PPP6R3 PROM1 PRRC2C RPL38 SDHC SEC63 SLC12A7 SLC25A11 SLC38A1 SLC4A7 SRRM2 TJP2 TKFC TMEM14C TMX2 TOMM22 TPM4 TPR VDAC2

Column: ncomms7184-s1.pdf-2-DLTPD2
Caption: Supplementary Figures and TablesSupplementary Figures 1-17 and Supplementary Tables 1-3
Genes (59): ACAA1 AFDN ATP2A2 ATP5PF ATP5PO CDC42 CDH6 CDK12 CHAMP1 CLU CNTNAP1 COA3 CPD CTR9 CYC1 DHRS7 ERAL1 LAMTOR3 LRRC1 LSM6 MARCKS MRPL11 MRPL16 MRPL35 MRPL39 MRPL40 MRPL41 MRPL57 MT-ATP6 MTA1 MTCH2 NCLN NUP153 NUP214 NUP62 PLD1 PPL PRMT1 RALA RTN4 SCAMP3 SCAMP4 SDC2 SETD1A SLC25A13 SLC38A3 SNRNP27 SOAT1 SPCS3 STAT1 STOM SYMPK TMEM165 TMEM167A TMEM97 TOR1A VAMP7 WNK1 ZC3H18

Column: ncomms7184-s1.pdf-3-EPCAM
Caption: Supplementary Figures and TablesSupplementary Figures 1-17 and Supplementary Tables 1-3
Genes (60): ACADVL ALCAM APOE ARCN1 ARMCX3 ASH2L ATP5F1A ATP5F1D ATP6V0C ATP7A CCAR1 CDC73 CLDN1 CLPTM1 COQ5 COX20 COX7A2 CTNND2 ERP44 FAM241B HECTD1 HM13 HNRNPUL1 KDELR1 KPNA4 LARP7 MCAM MCCC1 MED14 MMP14 MRM3 MRPL13 MRPL24 MRPL3 MRPL38 MRPL44 MRPS18A OXA1L PDZD8 POGLUT2 POLR2D RER1 RPN1 SLC25A3 SLC25A6 SQOR STX3 SUPT4H1 SUPT5H TECR THRAP3 TMED10 TMED2 TMED5 TMEM33 TMEM43 TOM1 USP24 VDAC1 ZC3HC1

Column: ncomms7184-s1.pdf-4-CNN2
Caption: Supplementary Figures and TablesSupplementary Figures 1-17 and Supplementary Tables 1-3
Genes (70): ADD1 APOO C2 CHLSN CHST13 CKAP4 CNOT9 COX17 CYBC1 DDOST DHX8 DNAL1 ECHDC1 EMD ERO1A H6PD HACD3 HDHD5 HKDC1 HTT LAMTOR1 LAMTOR4 LARS2 LASP1 MCM7 MRPL1 MRPL19 MRPL37 MRPL46 MRPL55 MRPS25 MRPS30 MRPS7 MSH6 MTOR MYDGF NME3 NSUN2 NUP85 OS9 PDSS2 PELP1 PES1 POGLUT3 PPP1R12A PRKAR1A PRKCSH RCC1 RCN2 RHOD RPN2 SCO1 SEC16A SMARCC1 SMARCC2 SNRPC SRRM1 SSR1 SSR4 STX7 TJP1 TMEM259 TMEM70 TRRAP TXNL4A UQCRQ VPS45 VTN WDR33 ZC3H4

Column: ncomms7184-s1.pdf-5-SCO2
Caption: Supplementary Figures and TablesSupplementary Figures 1-17 and Supplementary Tables 1-3
Genes (59): AUP1 CALR CCNL1 COX6C CXADR CYP20A1 DDX46 DNAH3 ECHS1 ELMOD2 EWSR1 HSPA9 HUWE1 KDSR LRP5 LSM7 MAPRE1 MCM2 MLEC MRE11 MRPL15 MRPL21 MRPL23 MRPL42 MRPL45 MRPL49 MRPL50 MRPL52 MRPL53 MYH10 MYO1C NOP58 NT5C3A NUP160 NUP210 OSTC PDS5A PLCE1 PRKDC RAD21 RARS2 RAVER1 RDH13 RO60 RRAS SAE1 SLC25A5 SLC38A10 SOD2 SREK1 STT3A SYNE2 TMC1 TNPO3 UQCC3 UQCRH VPS13C YWHAH ZMPSTE24

Column: ncomms7184-s1.pdf-7-PSMD5
Caption: Supplementary Figures and TablesSupplementary Figures 1-17 and Supplementary Tables 1-3
Genes (79): AARS2 ACADM ACTN1 ADD3 AP3D1 ATRN C4B CD151 CDK9 CMC1 CNDP2 CRNKL1 CTSD CWC15 CWC22 DCTN3 DDX17 DECR2 DHX16 EDEM3 EPS8L2 ESYT2 GATD3 HNRNPK LAMC1 LNPEP LONP1 LPCAT3 LRPAP1 LSM2 LSM4 LSM5 LUC7L2 MECR MRPL10 MRPL14 MRPL18 MRPL2 MRPS17 MRPS22 MRPS28 MRPS5 MTX1 NCEH1 NUDT21 NUP107 NUP50 ODR4 P3H4 PCM1 PDCD10 PLEC PNP POLR2A POLR2C PPOX PPP4C PSMC3 PSMC4 PSME3 PTPMT1 RDH11 REEP5 RIDA RNF34 SELENOM SGCA SLC25A4 SNRNP70 SNRPD2 SRRT STX18 SUPT6H SYVN1 TRAPPC2L TXNDC17 UQCRC1 VAC14 VARS1

Column: ncomms7184-s1.pdf-8-HSP90_1
Caption: Supplementary Figures and TablesSupplementary Figures 1-17 and Supplementary Tables 1-3
Genes (52): ADAR AMACR CAND1 CDC5L CEMIP2 COL5A2 DDX18 DDX23 DHX30 DNAJC13 DNMT1 EMC2 EPPK1 HNRNPH3 KHSRP LDLR LEO1 LMNA ME2 MED12 MRPS2 MRPS26 MRPS34 MRPS9 MSN NCAPD3 NEU1 NUP155 ORMDL3 POLR3A PPA2 PSMD13 PSMD14 PSMD2 PSMD3 PSMD7 PSMD8 SAP18 SEC63 SEL1L SHMT1 SLC29A1 SLC39A11 THUMPD1 TLN1 TMEM128 TNPO1 TOMM70 TPD52L2 TPP1 WDR5 YWHAZ

Column: ncomms7184-s1.pdf-9-UCL1
Caption: Supplementary Figures and TablesSupplementary Figures 1-17 and Supplementary Tables 1-3
Genes (66): ACTN4 ADAM10 AP2A2 ASS1 CASK CCNH COPS2 COPS5 CORO1C CSDE1 CTPS2 DAZAP1 DNAJC3 ENY2 EPHX1 HYOU1 KPNA2 LAP3 LSM3 MAD2L1 MRPS15 MRPS16 MRPS18C MRPS23 MRPS33 MYL6 NAA38 NCSTN NUP188 NUP54 NUP93 PDCD6 PNN POLR2E PON2 PRDX4 PSMC1 PSMC5 PSMC6 PSMD11 PSMD12 PSMD3 PSMD6 PSPC1 PSPH PTPRA PUS1 RDH14 RHOT2 RNMT SART1 SCD5 SDC4 SLC1A5 SNRNP40 SNRPA1 SNRPD1 SNRPD3 SNX17 SRP9 STX12 SUPT16H TXNDC5 USP39 WDR26 YLPM1

Column: ncomms7184-s1.pdf-10-ADRM1
Caption: Supplementary Figures and TablesSupplementary Figures 1-17 and Supplementary Tables 1-3
Genes (47): ANXA4 CALU CAPNS1 CDH1 CFAP20 CMC2 COX19 CSNK2A1 CUL4A DARS1 DHX9 DST ELAVL1 HAX1 HEATR5A KPNA1 LMAN2 MAD1L1 MYO18A NACA NT5DC1 PON3 PSMA1 PSMA3 PSMC2 PSMD1 PTPRD PTRH2 SART3 SDC1 SHMT2 SKIC8 SLC39A7 SNRPD1 SNRPE SNU13 SPTLC1 STRAP TARS2 TMEM41A TOP1 TOP2A UNC45A USP5 VCP YWHAE ZCCHC8

Column: ncomms7184-s1.pdf-12-HNRNPA2_1
Caption: Supplementary Figures and TablesSupplementary Figures 1-17 and Supplementary Tables 1-3
Genes (66): ACO2 ACSL3 ALDH16A1 ALDH4A1 ARPC3 ASAH1 ATXN10 CAP1 CAPN1 CAPZA1 CCL1 CCNK CD2AP CDH2 CDK1 CNNM3 COA6 COPE CRAT CUL2 DDX47 DDX6 ELAC2 ERH GET3 HMOX1 HNRNPLL KRT18 LPCAT1 LRP1 LRPPRC MAN1A1 MPST MRPS10 MRPS11 MTTP NARS2 NASP NCKAP1 NOP10 NRAS PMPCA PPP1CA PSMA4 PSMA5 PTPN1 PTRHD1 RCC2 SMC1A SMIM12 SNRPA SRP14 SRPRA STARD7 STX4 STX5 TAMM41 TMX1 TRMT11 USP14 USP34 UTRN VAT1 VCL XRCC5 YWHAZ

Column: ncomms7184-s1.pdf-13-LTN1
Caption: Supplementary Figures and TablesSupplementary Figures 1-17 and Supplementary Tables 1-3
Genes (80): ACAT1 ACLY ACTR1A ACTR2 ALDH7A1 ANAPC1 APOA1 ARPC1A ARPC2 ARPC5 ASPH ATL2 CANX CARS1 CAT CCS CDK2 CDK7 CHDH CHERP COPS6 COPZ1 CTSC DCTN2 DHCR24 DHX15 DKC1 DNAAF5 DNAJC5 DNAJC8 DOCK7 DPM1 EPS15L1 ERP29 HK2 HNRNPA0 HSP90AA1 HSPA5 HSPE1 KRAS LSS LYRM4 MMS19 MRPS21 NCAPD2 NCS1 NHP2 NMT1 NUCLEOLIN PDCD5 PLOD2 POLR2H PRDX3 PRDX5 PRMT5 PTRH1 QPRT REEP6 RPA3 RRM1 S100A13 SDHA SET SKP1 SLC27A2 SLC30A7 SLC49A4 SMC3 SMCHD1 SNRNP200 TPP2 TSN VAMP3 VMA22 VPS35 WDR82 XPO7 XRCC6 XRN2 YARS2

Column: ncomms7184-s1.pdf-16-EEC1A1_E_EC1A1P
Caption: Supplementary Figures and TablesSupplementary Figures 1-17 and Supplementary Tables 1-3
Genes (76): ACSL1 AHCY AKAP1 ALDH18A1 ALDH3A2 AMT ARPC5L ATP1A1 C2orf72 CARM1 CARMIL1 CCT2 CCT3 CCT5 CCT6A CCT7 CLTC CNPY3 COA4 COPS8 CSNK2A2 CUTA DDX5 DYNC1H1 DYNLT1 EPRS1 EXOSC2 EXOSC7 HACL1 HMOX2 HNRNPL HSPD1 LAMA5 MON2 MRPS24 MSH2 MTAP NAA50 NECTIN2 NPM1 NPM3 NSDHL P3H1 PDAP1 PDC PLXNA1 PLXNA2 PNPT1 POLA1 POR PPM1D PSMD9 PTPRC RAD50 RPL11 RPL22 RPS27 RPS29 RPS7 RTCB RTRAF SACM1L SCCPDH SDC2 SEC24C SEC31A SLC3A2 SPTLC2 SRI STX6 STX8 TCP1 TST UQCRC2 WDR64 WDR77

Column: ncomms7184-s1.pdf-17-TCEA1
Caption: Supplementary Figures and TablesSupplementary Figures 1-17 and Supplementary Tables 1-3
Genes (68): ACACA ALDH1A1 ALDH2 AP1S1 APRT ATP11A ATP12A AUH CAVIN2 CCT4 CCT8 CDK5 CLTA CPNE1 CS CYP27A1 DDX1 DDX21 DECR1 DTYMK EXOSC4 EZR HADH HAT1 HLA-A HNRNPC HSDL2 KCNA5 KDM1A KPNA3 LARS1 LRRC59 MDH1 MDH2 MED24 MMP15 MTPN NAT10 PAH PPT1 PRND PRRC2A PYCR2 QSOX2 RPL17 RPL31 RPS10 RPS14 RPS19 RPS2 RPS4X RRP12 SEC13 SEC24A SLC22A9 SND1 SNRPD1 SNX3 SRP68 TSR1 TXNL1 U2SURP UMPS USP7 VPS25 VPS29 YARS1 YES1

Column: ncomms7184-s1.pdf-18-DD_1
Caption: Supplementary Figures and TablesSupplementary Figures 1-17 and Supplementary Tables 1-3
Genes (62): AARS1 ACOT13 ACTL6A AK2 ATP6V1E1 C8orf82 CCL2 CNP CSE1L CYCS DSTN EXOC7 EXOSC3 HNRNPR LRRC47 LYAR MAP4 MAPK1 MCEE MPZL2 NARS1 NME1 NUDC NUMA1 PC PCCA PDCD11 PLCE1 PRDX6 PSAP PSAT1 PSME2 RAN RPL19 RPL23 RPL24 RPL37A RPL8 RPS11 RPS12 RPS13 RPS18 RPS20 RPS24 RPS25 RPS28 RPS3 RPS3A RPS5 RPS6 SLC44A1 SORT1 SRP54 STAU1 SUMO1 SUOX TKT TMPO USO1 XPO1 XPO5 YWHAQ

Column: ncomms7184-s1.pdf-19-PSME1
Caption: Supplementary Figures and TablesSupplementary Figures 1-17 and Supplementary Tables 1-3
Genes (80): ACAT2 AK4 AKR1C1 ARL1 CARS2 CENPV COPS4 CPOX DCAKD DCXR DNAJA2 ECH1 EHHADH EML4 ENO1 EPHX2 HTRA2 KARS1 KCNA4 LARS1 LDHA LMTK2 MATR3 MIX23 MLC1 MSMO1 NHERF1 NOP9 OLA1 PCK2 PDHA1 PDK1 PECR PNPO PRDX2 PRNP PTK7 RARS1 ROCK2 RPL10A RPL13 RPL15 RPL18 RPL18A RPL21 RPL27 RPL27A RPL28 RPL29 RPL3 RPL30 RPL32 RPL34 RPL35A RPL36 RPL4 RPL6 RPL7 RPL7A RPL9 RPLP1 RPS15A RPS16 RPS23 RPS27L RPS8 RSL1D1 SARDH SEC23A SEC24D SLC16A1 SLC16A3 SLC39A14 SLC66A2 SOD1 SORD TMT1A TTYH3 VASN VSNL1

Column: ncomms7184-s1.pdf-20-PKM2
Caption: Supplementary Figures and TablesSupplementary Figures 1-17 and Supplementary Tables 1-3
Genes (47): A2M ACOX1 ACP1 AKR1C1 AKR1C2 AKR1D1 ALDOC APOL2 ASCC3 CD99 CES1 CES2 CRYZ DAD1 DCTPP1 DHRS1 DHRS2 DHRS4 DMD HSDL1 LANCL1 LYZ MTDH MYH9 NDUFAB1 NOLC1 NQO1 NUDCD1 NUDT7 PCMT1 PRDX1 RALY RPL12 RPL13A RPL14 RPLP2 RPS21 RPS4Y1 S100A1 S100P SMCO2 SNX5 SORL1 SULT2A1 TKFC TMEM214 TXN
